Gene lists read by software from the paper's tables and supplementary files (Rummagene). Names were converted to human gene symbols, whatever the organism studied; row order is not kept.

Genes (12): BBS10 SDCCAG8 BBS1 BBS2 BBS7 ARL6 MKKS BBS9 TTC8 BBS4 BBS5 BBS12
Column: genes-13-01218.nxml--Type

Paper: PMC9322102
